Paper: PMC5537637
Gene lists read by software from the paper's tables and supplementary files (Rummagene). Names were converted to human gene symbols, whatever the organism studied; row order is not kept.

Column: tp2017111x1.docx-3-ID
Caption: Click here for additional data file
Genes (8): JUNB, SCN1B, ADRA1B, MGP, CCN1, ROBO3, ARC, CLDN5

Column: tp2017111x1.docx-4-ID
Caption: Click here for additional data file
Genes (15): TMEM130, HTR2C, AHI1, FOXP2, GLRA2, DRD2, NTS, GPRASP2, CACNA2D2, ADORA2A, GPRIN3, AQP4, GAD2, CSMD3, DACH1
